Paper: PMC9373039
Source: Rummagene, which extracts columns of genes from supplementary tables. Genes are given as human symbols even where the study used another organism, and not in the table's order.

Column: Table_2.xlsx-Sheet2-mediator_name
Caption: Click here for additional data file
Genes (58): ADA AXIN1 BDNF CCL11 CCL13 CCL19 CCL20 CCL22 CCL23 CCL25 CCL28 CCL3 CCL4 CCL8 CD244 CD274 CD40 CD5 CD6 CDCP1 CSF1 CST5 CX3CL1 CXCL1 CXCL10 CXCL11 CXCL5 CXCL6 CXCL8 CXCL9 DNER FGF19 FLT3LG GDNF HGF IL10 IL10RA IL10RB IL12B IL17C IL18 IL7 KITLG LIFR LTA MMP10 NTF3 OSM SIRT2 SLAMF1 SLC10A4 SULT1A1 TNFRSF11B TNFRSF9 TNFSF10 TNFSF11 TNFSF12 TNFSF14

Column: Table_4.xlsx-HC_2ndvs1st-Protein; Table_4.xlsx-HC_3rdvs1st-Protein; Table_4.xlsx-HC_3rdvs2nd-Protein; Table_4.xlsx-HC_post-Pvs1st-Protein; Table_4.xlsx-HC_post-Pvs2nd-Protein; and 11 more
Caption: Click here for additional data file
Genes (57): ADA AXIN1 BDNF CCL11 CCL13 CCL19 CCL2 CCL20 CCL23 CCL25 CCL28 CCL3 CCL4 CCL8 CD244 CD274 CD40 CD5 CD6 CDCP1 CSF1 CST5 CX3CL1 CXCL1 CXCL10 CXCL11 CXCL5 CXCL6 CXCL8 CXCL9 DNER FGF19 FLT3LG GDNF HGF IL10 IL10RA IL10RB IL12B IL17C IL18 IL7 KITLG LIFR MMP10 NGF NTF3 OSM SIRT2 SLAMF1 SULT1A1 TNFRSF11B TNFRSF9 TNFSF10 TNFSF11 TNFSF12 TNFSF14

Column: Table_1.xlsx-Proteins_Olink_panel-Unnamed_1
Caption: Click here for additional data file
Genes (11): CCL2 CCL7 CD274 CXCL8 KITLG LTA S100A12 TNFRSF11B TNFSF10 TNFSF11 TNFSF12
